Paper: PMC5338265
Source: Rummagene, which extracts columns of genes from supplementary tables. Genes are given as human symbols even where the study used another organism, and not in the table's order.

Column: srep43923.nxml--Target
Caption: 1 minute. Primers for the amplification of rat genes are described in detail in **Table 1**  Specific primers for real-time reverse transcriptase-polymerase chain reaction (qRT-PCR) amplificationHMGB1S100A4S100A6NANOGTLR4IL-6IL-1β
Genes (6): S100A6 HMGB1 TLR4 NANOG IL6 S100A4
